Paper: PMC7494044
Source: Rummagene, which extracts columns of genes from supplementary tables. Genes are given as human symbols even where the study used another organism, and not in the table's order.

Column: glaa001_suppl_supplemental_tables.docx-0-Human_Gene
Caption: Technologies, Santa Clara, CA. Specific oligonucleotide primers for target gene sequences are listed in **Supplementary Table 1**  Click here for additional data file
Genes (9): PPARGC1A, ATP5MC3, ACADM, TRIM63, CPT1B, FBXO32, COX6A2, COX4I1, MDH1

Column: glaa001_suppl_supplemental_tables.docx-1-Gene
Caption: Technologies, Santa Clara, CA. Specific oligonucleotide primers for target gene sequences are listed in **Supplementary Table 1**  Click here for additional data file
Genes (41): RPS16, RPL10, RPL7A, RPS25, RPS27A, MRPL13, RPL35A, RPL6, RPS23, RPL4, RPL3L, RPS7, RPS27, RPS3A, RPS19, RPL22, RPL30, RPL24, RPS15, RPL38, RPL19, RPL28, RSL24D1, RPS26, RPL18A, RPS13, RPL10A, RPL15, RPL8, RPL13, RPL17, RPL9, RPL34, RPL27, RPL26L1, RPS6, RPL36AL, RPS3, RPL21, RPL27A, FAU

Column: glaa001_suppl_supplemental_tables.docx-1-Gene_1
Caption: Technologies, Santa Clara, CA. Specific oligonucleotide primers for target gene sequences are listed in **Supplementary Table 1**  Click here for additional data file
Genes (41): RPS18, RPL35, RPLP0, RPL29, RPS15A, RPLP1, RPS17, RPL11, RPS12, RPS20, RPL36, RPS8, RPS27L, RPS24, RPL37, RPSA, RPL22L1, RPL26, RPS21, RPS9, RPL23A, RPL3, RPS4X, RPL7, RPS5, RPL32, RPS28, RPLP2, RPS4Y1, RPL18, RPL39, RPL12, RPS2, RPL31, RPL41, RPL36A, RPL37A, RPL5, RPL13A, RPS10, RPS11

Column: glaa001_suppl_supplemental_tables.docx-3-Gene
Caption: Technologies, Santa Clara, CA. Specific oligonucleotide primers for target gene sequences are listed in **Supplementary Table 1**  Click here for additional data file
Genes (15): ALDH2, ACAA2, HADHB, HADH, ALDH7A1, ACADVL, ECI1, ACADM, HADHA, ACAT1, CPT1B, ACADS, GCDH, CPT2, ECI2

Column: glaa001_suppl_supplemental_tables.docx-3-Gene_1
Caption: Technologies, Santa Clara, CA. Specific oligonucleotide primers for target gene sequences are listed in **Supplementary Table 1**  Click here for additional data file
Genes (14): IDH1, DLD, DLST, SDHD, SUCLG1, SUCLG2, SDHC, IDH3B, MDH1, CS, SUCLA2, SDHB, FH, SDHA

Column: glaa001_suppl_supplemental_tables.docx-4-Gene
Caption: Technologies, Santa Clara, CA. Specific oligonucleotide primers for target gene sequences are listed in **Supplementary Table 1**  Click here for additional data file
Genes (30): NDUFB4, NDUFB10, SDHD, COX6B1, NDUFA9, UQCRC1, SDHA, COX7A1, NDUFB3, SDHC, NDUFS4, UQCRB, NDUFA5, NDUFB5, NDUFA8, UQCRH, NDUFB7, COXFA4, COX7A2, NDUFA10, COX6A2, NDUFS6, UQCRQ, COX5B, NDUFB11, NDUFS2, COX5A, COX10, SDHB, CYC1

Column: glaa001_suppl_supplemental_tables.docx-4-Gene_1
Caption: Technologies, Santa Clara, CA. Specific oligonucleotide primers for target gene sequences are listed in **Supplementary Table 1**  Click here for additional data file
Genes (29): NDUFAB1, ATP6V1E1, NDUFV3, NDUFA7, NDUFA6, NDUFS3, PPA2, UQCR10, NDUFA13, NDUFB8, NDUFV2, NDUFB1, NDUFS7, NDUFS1, COX7B, NDUFA1, COX6C, UQCRC2, UQCRFS1, COX7A2L, NDUFS8, NDUFA12, NDUFB9, COX4I1, COX7C, COX8A, NDUFS5, NDUFB6, NDUFA3
